Paper: PMC11073972
Gene lists read by software from the paper's tables and supplementary files (Rummagene). Names were converted to human gene symbols, whatever the organism studied; row order is not kept.

Column: 41375_2024_2232_MOESM2_ESM.xlsx-Curated_GSEA_gene_sets-TAL1_SANDA_ET_AL
Genes (232): ABHD13 ABLIM1 ACADM ADAM10 ADAMTS1 ADCYAP1 ADTRP AFF3 AFG2A AHSP AKAP7 ALDH1A2 ALDOC ALS2 ANKEF1 ANO6 ANXA3 APBA2 ARAP2 ARHGEF12 ARID5B ARL4C ATF1 ATXN1 B4GALT6 BICD1 BIN2 BNIP3L BTG1 C14orf119 C9 CALR CAMK2D CCDC15 CD226 CD28 CD38 CD53 CD69 CD82 CD84 CD96 CDHR1 CDK6 CDKAL1 CEBPE CELF2 CEP128 CEP55 CHI3L2 CHST11 CKLF CLINT1 CNTRL CX3CR1 CYTH1 DHRS3 DOCK10 DPYD DUSP10 ELMO1 EPAS1 EPHA3 EPSTI1 ERGIC1 ETV5 ETV6 EVL FAM110C FAM117A FBLN5 FBXL13 FBXW11 FLI1 FLT1 FOXO3 FYB1 GALNT6 GCNT1 GEN1 GIMAP4 GPR160 GPR174 GZMA H2AZ2 HACD1 HCST HHIP HIVEP1 IDNK IKZF2 IL1R2 IQGAP2 ISG20 ITGA4 JAZF1 KCNH2 KCNN2 KIF3A KRT1 KRT2 LAIR1 LAMP3 LAPTM5 LCP2 LDLRAD4 LEF1 LGMN LIG4 LPAR5 LY9 MALT1 MAP3K8 MBD5 MDM4 MED12L MGAT4A MTURN MYB MYO5B NEDD9 NEMP1 NETO1 NKX3-1 OPTN OSBPL3 PALM2AKAP2 PCDH9 PDE3B PECAM1 PELI2 PHF7 PIK3C2B PLCH1 PLCL1 PLCL2 PPARA PPFIBP1 PPM1H PPP1R16B PRKAB1 PRKCH PRXL2C PTPRC PTPRE PYM1 RAB11FIP1 RAD51B RAP1GAP RAPGEF4 RAPGEF5 RASAL3 RASGRP1 RBL2 RBM38 RBMS1 RCBTB2 REEP5 RELL1 RHOH RLF RNF130 RNF149 RNF182 ROCK1 RSAD2 RTKN2 RTN4 RUNX1 S1PR1 SCN3A SELL SEMA4A SIRPG SLC14A1 SLC39A11 SLC39A8 SLC40A1 SMCO4 SNTB1 SNX16 SPINK2 SPRED1 SPTBN1 ST3GAL1 STAT5A STAT5B STK17B STX5 SVOPL TAF3 TAL1 TBC1D10A TBC1D31 TBC1D4 TDRD9 TENT5C TESPA1 TEX30 TFPI TGFBR1 TGFBR2 TLE4 TLE6 TMA16 TMEM107 TMEM132D TNFAIP3 TNFAIP8 TNFSF10 TNFSF4 TOX TRAF5 TRAM1 TRIB2 TSPAN2 TSPAN7 TTC39B TTC7B UBASH3A UBASH3B UBE2F VAV3 WIPI1 WT1 XBP1 ZMYM1 ZNF267 ZNF521 ZNF652 ZNF792 ZNRF1

Column: 41375_2024_2232_MOESM2_ESM.xlsx-Curated_GSEA_gene_sets-LMO2_MCCORMACK_ET_AL
Genes (76): ABCB10 ABTB1 ACOX2 ADAM19 ADGRG3 ADRB2 ALDH1B1 ANGPT1 ATP13A2 BTG1 CAMK2A CAMK2B CBX7 CD93 CDKN2A CLEC2D CLEC4D CLEC4E CPA3 DAB2IP DDC DENND3 DPP4 ENC1 ENTPD3 ESM1 F2R GCH1 GIMAP6 GIMAP7 GLIPR2 GPR34 GSN HHEX IGF2BP3 IL10RA ITGB7 KIFAP3 KIT LGALS1 LMO2 LYL1 MFGE8 MGST2 MPP4 MTA3 MYH10 NDST2 NFE2 P2RY1 PDLIM7 PLEC PLSCR1 PTGIR REEP1 RPL3L RYK SAMSN1 SERPINE2 SLC25A27 SLC7A8 SMOX SOX13 SRGN SSTR2 ST3GAL2 STAT3 STAT5A TBX4 TENM4 TES TLE6 TSPAN32 TSPO TUBB2B UBQLN3

Column: 41375_2024_2232_MOESM2_ESM.xlsx-Curated_GSEA_gene_sets-MRD_UP_SIGNATURE
Genes (101): ADAM8 APBB1 ARHGAP18 ARRDC3 BMERB1 CALHM2 CARD19 CCDC107 CD163 CD1C CD53 CDC42EP3 CEBPB COMMD5 CPM CSGALNACT1 CTSB CTTNBP2NL CYTH4 DEPTOR DUSP5 ENDOD1 ETV5 F2RL3 F3 FGD2 FHOD1 FKBP5 GBP2 GLIPR2 GPR183 GSDME GSN HBA1 HBA2 HBB HCST HERPUD1 HMOX1 HVCN1 IFNGR1 IL10 IL10RA IL1R2 IQSEC1 ITGB2 ITM2C ITPKB JDP2 LGALS3 LILRA1 LSP1 MEF2A MPEG1 MS4A1 MVP MXD4 MYRIP NCOA7 NEDD9 NOTCH2 NPTN NT5E OGFRL1 P2RX5 PCTP PFKP PSTPIP1 RAB20 RHBDF2 RIN3 RNASE6 S100A11 S100A6 SCN1B SEL1L3 SELENOM SERINC1 SGK1 SIGLEC15 SIK1 SIRPA SLA SLCO4A1 SMAP2 SMARCA2 SNX8 SORT1 SPAAR SPRY1 SSH1 TACC1 TFEB TMEM100 TNFRSF18 TTN TYROBP UNC50 UPP1 VOPP1 ZNF331

Column: 41375_2024_2232_MOESM2_ESM.xlsx-Curated_GSEA_gene_sets-MRD_DOWN_SIGNATURE
Genes (86): ADA APBB2 BIRC5 C12orf75 C4orf46 CBX2 CDC45 CDCA4 CDCA5 CDCA7 CDK2 CDT1 CENPH CENPM CHAF1A CHAF1B CPXM1 CTPS1 CYTL1 DBN1 DHFR DNMT1 DNTT DUT E2F1 EIF3F ERG FEN1 FHIT GAMT H1-2 HMGA1 HMGB1 HMGN2 HNRNPA1 HPS4 IDH2 IGLL1 KCNK12 KIF11 KLF4 LDHB LGALS9 LIG1 MACROD2 MACROH2A1 MAD2L1 MCM2 MCM3 MCM4 MCM5 MCM6 MCM7 MDK MME MND1 MSH6 MYB MYL6B MZT2A NASP NIBAN3 NREP NUCB2 PCLAF PCNA PKMYT1 PLEKHG4B POLE RRM1 SCMH1 SMARCA4 SMIM24 SOX4 SPTBN1 SSRP1 STMN1 TK1 TKT TMEM263 TRH TRMT5 TUBA1A TUBA1B TYMS ZWINT

Column: 41375_2024_2232_MOESM2_ESM.xlsx-Curated_GSEA_gene_sets-LRC_SIGNATURE
Genes (212): ABHD4 ADA2 ADAM19 ADAM8 ADGRE2 ANKRD28 ANTXR1 ANTXR2 ARHGEF3 ARID5B ARL4C ARMCX4 ATF3 B3GNT5 BHLHE40 BRD10 BTG1 C16orf54 CA5B CAP2 CAPG CAPN2 CARD19 CBR3 CCDC191 CCDC9B CD1C CD37 CD44 CD70 CD86 CD9 CDC42EP3 CDKN2D CEP112 CLEC4E CLMN CMTM2 CRMP1 CSRNP2 CST7 CTSH CXCR4 CYTL1 DDIT4L DEPP1 DHRS7 DNAAF9 DNASE2 DPEP1 DUSP1 DUSP26 EFNA1 EMP1 EMP3 F11R FAM3C FBXO25 FCGRT FCMR FERMT2 FLT3 FOLR2 FOS FOSB FOSL2 GADD45B GBP2 GCHFR GCSAM GDPD1 GIMAP4 GLDC GPR183 GSN H1-0 H1-2 H2AC19 H2AC6 H2BC12 H2BC21 H4C8 HCST HGSNAT HIP1 HLA-E HLA-G HRK HSBP1L1 HSD11B1 HSH2D HSPB1 HVCN1 ICAM3 ID2 IFITM3 IGFBP7 IGLL1 IL1B IL24 IL3RA IPCEF1 IRAG2 IRAK2 ITGA6 ITGAM ITGB2 JAML KCTD7 KLF3 KLF4 KLF6 KLHL24 LGALS1 LGALS3BP LGR6 LITAF LPAR6 LSP1 LYST MACROD2 MS4A6A MS4A7 MTUS2 MX1 MYLIP MYO1F MYRIP N4BP2L1 NCF1 NEDD9 NEGR1 NEIL1 NFE2 NOTCH2 NR4A1 NRXN3 NT5E OAS1 OSBPL10 P4HA2 PAN3 PCDH9 PCNX2 PDGFA PIK3IP1 PLAUR PLEKHG1 PLP2 PLXNB1 PLXNC1 PLXND1 PPP1R15A PSAT1 PTGER4 RAB29 RAB37 RAP1GAP2 RASAL2 RASSF4 RGL1 RGS16 RHOB RHOC RIN2 RNASET2 RYBP RYK S100A10 S100A6 SAMHD1 SDK2 SELENOM SERPINE1 SERPING1 SETBP1 SFXN3 SH3BP2 SMAD3 SMAGP SPNS3 SPRY1 SPTA1 STING1 SULF2 SYNE2 TERF2 TGFBR2 THEMIS2 TIMP1 TLR1 TMCO4 TMT1A TNFAIP2 TNFRSF10D TNFSF4 TOX2 TP53INP1 TP53INP2 TPST1 TSC22D3 UBXN11 WWC3 XAF1 YPEL2 ZBTB20 ZBTB4 ZCCHC7 ZFP36 ZMAT3 ZNF441 ZNF555

Column: 41375_2024_2232_MOESM2_ESM.xlsx-Curated_GSEA_gene_sets-T-ALL_MRD
Genes (129): ABCA5 AGPAT4 AHR AKR1C1 ANKRD28 ANPEP AREG ARHGAP6 ARID3B ASAH1 ATP1B1 ATP6V0A4 BCAS4 BCL3 BEND4 BEX2 BEX5 BNIP3 C14orf39 CAPRIN1 CDIP1 CELF2 CNN2 COTL1 CPEB4 CPQ CRIM1 CXADR CYTH4 DCHS1 DMRTC1 DNAAF9 DTX4 DUSP2 DUSP5 DUSP8 EGR1 ENOSF1 FGF9 FKBP1B FNIP1 GABARAPL1 GABBR1 GCSAML GUCY1A1 HERPUD1 HOOK1 HPGD HSPA1L JMJD6 JUP KCNQ4 KLF8 KLHL24 LAPTM4B LAPTM5 LARP6 LATS2 LRATD2 LST1 LY9 MEX3B MLF1 MSRA MTURN MUC20 MYLIP MYO15B NAP1L3 NBEAL2 NDST1 NFKBIE NKX3-1 NLRP3 NME7 NRIP3 NT5C3B NUDT10 NUDT11 PDLIM1 PGGHG PLAUR PLEK PNMA6A PROM1 PTGER3 PTGER4 PTP4A3 PTPRS PTTG1IP PURG RAB11FIP4 RASD1 RASGRP2 RHEX RHOB RNF130 SCUBE1 SEL1L3 SERINC5 SETD6 SH2D3A SH3BP4 SIX6 SLA SLC15A4 SLC22A5 SLC25A30 SLC2A14 SLC2A3 SLC35G1 SMIM10L2A SPINK2 SPON2 STON2 SYT11 TANC2 TGIF1 TMEM98 TP53INP2 TPTEP2-CSNK1E TSPYL5 UPB1 USP27X WDR35 ZDBF2 ZNF185 ZNF385D ZNF783

Column: 41375_2024_2232_MOESM2_ESM.xlsx-Curated_GSEA_gene_sets-DE_NOVO_PREDNISONE_RESISTANCE
Genes (180): ACSBG1 ACSL6 ADGRE2 ADGRG5 AHR AICDA AIF1L AKAP19 AKR1C2 AKR1C3 ALDH3B1 ANTXR2 APOBR ARHGEF26 ARHGEF3 ASB9 ASPH BACE1 BIN2 BIVM C11orf21 CADPS CARD6 CASP1 CASP10 CCND2 CD163 CD302 CD33 CD34 CD36 CDC14B CEBPA CLDN5 CLIP4 CMBL CNRIP1 CNTN3 COL6A3 CPED1 CPVL CRYBG3 CSF2RA CUEDC1 CXCL2 CYBRD1 CYP1B1 CYTL1 DAB2 DACH1 DAPK1 DCLRE1A DEPTOR DHRS9 DNAJA4 DNAJC1 DNAJC12 DOCK5 DUSP3 DUSP6 EBP EGFR EMP1 ENTPD1 EPCAM EPSTI1 F2RL1 FAM13A FCER1A FKBP5 FKBP9 FOSL2 FUT7 FXYD6 GALNT6 GASK1B GCNT2 GFI1B GLT8D2 GOLIM4 GYPA GZMH HAVCR2 HFM1 HGF HOPX HPGDS IBSP IFI44 IFI44L IFIT1 IFITM1 IL3RA IL6R IMPA2 INPP4B ITGB2 JCAD JPH4 KAZALD1 LATS2 LGALS1 LY6E LYST MAF MAOA MAST4 MCTP1 ME1 MGST1 MMRN1 MRC1 MS4A6A MSRB3 MT1F MTURN MYRIP MYT1L NABP1 NFE2 NINJ2 NIPAL2 NLRP3 NPDC1 NQO2 NR2E3 NT5M P2RY12 PALLD PARVB PDGFA PDGFC PDGFD PDXK PHGR1 PIR PLK2 PPBP PTGER4 RBM47 RGS18 RIN2 RIN3 RIOX2 RNF150 S100A16 SAMSN1 SH3BP5 SKIDA1 SLC19A2 SLC40A1 SLC60A1 SLITRK4 SPARC SPART SPINK2 SPRED2 STAB1 STAMBPL1 STOX2 STYK1 SV2C SYTL4 TANC1 TANC2 TCEAL7 TEX9 TFEC TGFBI TMEM150C TNFRSF10C TNFSF13B TRD TTC23 USP18 VNN1 VNN2 WT1 WWC2 ZC3H12C

Column: 41375_2024_2232_MOESM2_ESM.xlsx-Curated_GSEA_gene_sets-KLF2-induced_genes_JURKAT
Genes (79): ABLIM1 ADCY7 ADD3 ADGRG1 ANXA2 ANXA5 ARL4C ASS1 BCL7A BIN1 CACNA1H CAPG CASP10 CASP8 CCND2 CD52 CD53 CDC25B CHST6 CNN2 CRBN CREBBP CRIP1 CXCR3 ELF4 EMP3 FAM53B FBLN2 FHL2 FLNA FMNL1 GLG1 GZMA HLA-B HLA-E HLA-F ID3 IL10RA ITGA6 KLF2 KRCC1 KRT1 LAMP1 LGALS1 LTB LY6E NKG7 PAFAH1B1 PIK3C2B PLEC PLEKHF1 PLP2 PRKCB PTPRC PXN RASGRP1 RCBTB2 RCN1 RGS14 RIPOR2 S100A10 S100A4 S1PR1 SDF4 SH3BGRL3 SH3BP5 SIT1 SLC12A7 SPN SULT1A1 TAP1 TINF2 TMC6 TMSB10 TPO TPST2 TRIB2 TTC21B VEZF1

Column: 41375_2024_2232_MOESM2_ESM.xlsx-Curated_GSEA_gene_sets-dormant_DN3
Genes (82): ABCA1 ABCG1 ACP3 ADAM19 ARID5B ARL4C ARL5C ATXN1 BTG1 CACNA1E CALCOCO1 CCR9 CD226 CD37 CD52 CD53 CD7 CD74 CD79A CD8B CERK CLEC2D CPA3 CREBRF CYTIP DGKA EEIG1 ENTREP3 FBXO27 FN3K GADD45G GDPD3 GIMAP4 GIMAP6 GIMAP8 GRAMD1A GRAMD2B GREB1 HBP1 IL18R1 IL22 ITGB7 JAKMIP1 KDM5B KDM7A LIPA LSP1 LTB MEF2C METTL27 MXD4 MYLIP NAV2 NFIA OGT P3H4 PIK3IP1 PRR29 RAB37 RAG1 RETREG1 RINL RORA S100A10 S1PR1 SELENOP SLC43A2 SLFN5 SMAD7 SP100 TCP11L2 TECPR1 TNFAIP3 TRIB2 TSPAN32 TUBB2B TXK TXNIP UBE2H YPEL3 ZBTB20 ZFYVE28

Column: 41375_2024_2232_MOESM2_ESM.xlsx-Curated_GSEA_gene_sets-Unnamed_55
Genes (50): ABCB10 ABTB1 ADAM19 ANGPT1 ASIP ATP13A2 BTG1 CBX7 CD93 CDKN2A DAB2IP DENND3 DPP4 ENC1 F2R GCH1 GIMAP6 GIMAP7 GLIPR2 GPR34 GSN HHEX HLA-DOA IL10RA ITGB7 KIFAP3 LGALS1 LYL1 MFGE8 MGST2 MTA3 MYH10 NDST2 NFE2 PDLIM7 PLSCR1 RYK SAMSN1 SERPINE2 SLC7A8 SMOX SRGN SSTR2 ST3GAL2 STAT3 STAT5A TES TSPAN32 TSPO TUBB2B

Column: 41375_2024_2232_MOESM2_ESM.xlsx-REL-14_CD7_CD1a-_L-IC_DEG-DEG_L2FC_1_0_FDR_0_05
Genes (357): ABCA2 ABCB10 ACKR3 ADAM33 ADAM8 ADGRG5 AJAP1 ALDOC ALS2CL AMIGO2 ANTKMT ANXA1 ANXA2 AQP3 ARHGEF18 ARL4C ARRDC2 ASAP3 ASB9 ASIC1 B3GALT6 B3GNT3 BAIAP2 BBS2 BCL3 BCR BHLHE40 BIN1 C3AR1 C8orf82 CACNA2D4 CAMKV CAPN2 CASP8 CAVIN1 CCDC102A CCDC92 CCR4 CCR7 CCR9 CD248 CD27 CD40LG CD52 CD55 CD7 CD74 CD79A CD79B CD9 CDC42SE1 CHGB CLCA1 CLIC3 CLPTM1L CNR2 COL6A2 COTL1 CPA2 CPA4 CPA5 CRH CRIP2 CRMP1 CRTAM CRYBG2 CSNK1G2 CSRNP1 CST7 CTSG CTSW CTU1 CX3CR1 CXCR3 CYBB CYTH4 CYTIP DAB1 DENND5A DENND6B DGKQ DNAH17 DOK2 DPEP2 DUSP1 DUSP2 EEIG1 EEPD1 EGLN3 EHD2 EIF4E3 EMP1 EMP3 ENDOG EOMES EPHB4 ERVFRD-1 ESYT1 F8A1 FAM107B FAM89B FBRSL1 FBXL16 FBXL6 FCMR FGR FOS FOXB1 FRAT1 FRAT2 FSCN1 FURIN FXYD2 FYN GALNT1 GALNT6 GBP2 GDF10 GFRA4 GIMAP4 GLIPR2 GNB1 GNG4 GPA33 GPR150 GPR68 GRINA GRK6 GSN GZMA GZMM H2AC6 HCST HES1 HGH1 HKDC1 HLA-DOA HPCAL4 IDUA IER2 IFITM2 IGFBP4 IL10RA IL1R2 IL21R IL23A IL32 ISG20 ITGB7 JCHAIN JUND KCNH8 KCNK12 KCNN4 KIAA2013 KLF13 KLF2 KLRB1 KRT1 KRT2 KRT73 L1CAM LAG3 LAPTM5 LDLRAP1 LGALS1 LMNA LPAR5 LRFN2 LRGUK LRRC38 LRRN2 LSP1 LTB MAOA MAOB MARCHF2 MATK MEI1 MEST METRN MGAT4B MINDY1 MKNK2 MMP14 MOB3C MT-ATP6 MT-ATP8 MT-CO1 MT-CO2 MT-CO3 MT-CYB MT-ND1 MT-ND2 MT-ND4 MT-ND4L MT-ND5 MT-ND6 MTSS1 MTURN MTUS1 MVP MXRA7 MYADM MYO1F MYO7A NBEAL2 NCALD NCK2 NCR3 NEGR1 NELL2 NFE2 NFKB1 NHSL2 NINJ2 NKG7 NKX3-1 NOSIP NOTCH3 NR4A1 NRTN NT5E NTNG1 OLFM2 OR4D1 ORAI1 P4HTM PAQR8 PARP12 PBXIP1 PCDH19 PCED1A PCED1B PDE6G PGAP6 PI16 PIK3IP1 PIM2 PLCH2 PLEC PLEK PLEKHB1 PLEKHF1 PLEKHG3 PPP1R14B PPP2R5B PRF1 PRKCB PRKCG PRR7 PTGDR2 PTPRJ PXN RAB29 RAP1GAP2 RARA RARG RASAL3 RASGRP2 RBM38 RCBTB2 REG4 RFLNB RGCC RGS6 RHOB RNF130 RNF187 RNF19B RNPEPL1 RTN4RL1 RUNX3 S100A10 S100A11 S100A4 S100A6 S100A9 S1PR1 SAMHD1 SBK1 SCGB3A1 SELL SELPLG SEMA4A SERPINB9 SERPINE1 SFXN3 SGK1 SH2B2 SH2D2A SH2D3A SH3BGRL3 SH3BP5 SIAE SIAH2 SIRPG SLAIN1 SLAMF6 SMPD1 SNAI3 SOCS3 SOSTDC1 SPARC SPINT2 SPOCK2 SPON1 SPPL3 ST6GALNAC1 STK24 SYTL1 TAGLN2 THEM4 THEMIS2 TIMP1 TIPE2 TKTL1 TLE4 TLR5 TMBIM1 TMC6 TMEM132D TNFAIP2 TNFRSF1B TNFRSF25 TPGS1 TPPP TPST2 TREML2 TRIM8 TSC22D3 TSPAN2 TSPAN33 TTC9 TUBB2A TXK TXNIP UBE2Q1 UCP2 ULK2 URI1 USP35 UST VCL VSIR WDR86 WNT10A XCL1 XIRP2 YRDC ZDHHC11 ZDHHC11B ZDHHC8 ZFP36 ZNF683 ZNF853 ZXDC

Column: 41375_2024_2232_MOESM2_ESM.xlsx-REL-14_CD7_CD1a_DEG-DEG_L2FC_1_0_FDR_0_05
Genes (284): ACBD7 ADAMTS17 ALDH3B2 AMOT AMOTL1 ANLN ANP32E AOX1 APOLD1 ARHGAP11A ARHGAP19 ASF1B ASPM ATAD2 ATAD5 AURKA AURKB BIRC5 BLM BLTP3A BMPR1A BRCA1 BRCA2 BRIP1 BUB1 BUB1B C18orf54 C21orf58 C9orf40 CBX1 CBX5 CCDC171 CCDC34 CCNA2 CCNB1 CCNB2 CCNF CCP110 CCSAP CD1A CDC20 CDC25C CDC7 CDCA2 CDCA3 CDCA5 CDCA8 CDK1 CDK5RAP2 CDKN1B CDKN3 CENPA CENPE CENPF CENPI CENPM CENPN CENPW CEP152 CEP192 CEP295 CEP55 CEP78 CGN CHEK2 CHTF18 CIP2A CIT CKAP2 CKAP2L CKAP5 CKS1B CKS2 CLCN5 CLSPN CPAP CPLANE1 CSTF2T DAAM2 DBF4B DDIAS DEK DEPDC1 DEPDC1B DHFR DIAPH3 DLGAP5 DNA2 DNM3 DNMT3B DSCC1 E2F7 E2F8 ECT2 ENC1 EPB41L2 ERI2 ESCO2 ESPL1 ETV5 EXO1 FAM111A FAM111B FANCD2 FANCI FANCM FBXO43 FBXO5 FIRRM FOXM1 FRMD4A FRMD5 FSBP GEM GEN1 GGH GINS1 GINS4 GPR63 GTSE1 H1-2 H1-3 H1-4 H1-5 H2AC12 H2AC14 H2AC20 H2AX H3C2 H3C3 H3C8 H4C3 H4C5 HASPIN HELLS HJURP HMGB2 HMGB3 HMMR HNRNPA0 IKZF2 INCENP IPO7 IQGAP3 ITGB3BP JPT2 KANK2 KIF11 KIF14 KIF15 KIF18A KIF18B KIF20A KIF20B KIF23 KIF24 KIF2C KIF4A KIFC1 KMT5A KNL1 KNSTRN KNTC1 LIN9 LMNB1 LYST MAD2L1 MAP3K20 MAST2 MBNL3 MELK MID1 MIS18BP1 MKI67 MND1 MPHOSPH9 MTFR2 MXD3 MYBL1 MYH10 MYORG MZT1 NCAPG NCAPG2 NCAPH NDC1 NDC80 NEIL3 NEK2 NEMP1 NET1 NEURL1B NPM3 NUCKS1 NUF2 NUP155 ODAD2 OIP5 PARPBP PAX6 PBK PCLAF PDE4D PHLDB1 PIEZO2 PIF1 PIMREG PKMYT1 PKP4 PLEKHG1 PLK1 PLK4 POLQ PPM1E PRKDC PRR11 PSRC1 PTTG1 QSER1 RACGAP1 RAD23B RAD51AP1 RBL1 RRM2 RUMY1 RUMY2 RUMY4 SACK1D SACS SASS6 SGO1 SGO2 SHCBP1 SIAH3 SKA1 SKA2 SKA3 SKIL SLC39A7 SMC2 SMC4 SMTN SOD2 SOX5 SPAG5 SPC24 SPC25 SPIN4 SRGAP2 STIL TACC3 TAF5L TICRR TIMELESS TMPO TMSB15A TONSL TOP2A TPX2 TRIP13 TROAP TRPC3 TTF2 TTK TUBB6 UBE2C UBE2E1 UBE2T USP28 VCAN WNK2 XRCC2 ZC3HAV1L ZGRF1 ZNF217 ZNF578 ZNF664 ZNF704 ZNF714 ZNF724 ZNF726 ZNF730 ZNF736 ZNF850

Column: 41375_2024_2232_MOESM2_ESM.xlsx-REL-13_CD7_CD1a-_L-IC_DEG-DEG_L2FC_1_0_FDR_0_05
Genes (87): ADAM19 ADGRE2 AGAP9 ALDOC APBA2 ARHGAP24 ARRB1 CASKIN2 CDC42BPA CLDN5 CLEC11A CNIH3 CTHRC1 CXCR3 CYB561 CYTIP DDX21 DENND5A ECRG4 EOMES EPAS1 ETV6 FBXW10B GALNT6 GBP4 GCSAML GIMAP1 GIMAP5 GIMAP7 GNL3 GPRIN3 GTSF1 HES1 IL15RA IL4R INKA1 IQGAP2 KCNK17 LAT2 LRFN2 LRRC70 LSP1 MARVELD1 METTL24 MGLL MLKL NBEAL2 NIN NKG7 NPM1 NSA2 OGFRL1 OR10A2 P2RX1 PDE9A PODN POLL PRSS2 PTPRD PTPRG RGPD4 RIMS3 RNF152 RORA RPL4 RSL1D1 SERPINE1 SIGLEC8 SLC17A9 SLC1A7 SMIM33 SMOX SORBS2 ST18 STRA6 TNFRSF19 TNFSF10 TNIP3 TRIM16 TUBA4A VCL VSIR XBP1 XIRP2 YBX3 ZBTB8A ZNF683

Column: 41375_2024_2232_MOESM2_ESM.xlsx-REL-13_CD7_CD1a_DEG-DEG_L2FC_1_0_FDR_0_05
Genes (215): ABCG4 ADAMTS17 ADRB2 ALDH3A2 ALDH3B2 APCDD1 AQP3 ASPDH ATP6V0A1 AVPR1A B4GALT1 BMAL1 BMF C16orf89 C17orf67 C3orf52 C7orf57 C9 CA8 CAPSL CATSPERG CCDC78 CCL22 CCNJL CCR8 CD1A CD1C CD1D CD4 CD8A CD8B CD8B2 CD9 CDH24 CDH4 CDK1 CDKN2C CHPF CHRNA3 CHRNA6 CHRNB4 CLCA1 CLIC3 CNIH2 COL23A1 CPA4 CRABP1 CRACDL CRB1 CREB3L3 CTTN CXCL1 CXCL2 CXCL3 CYFIP1 CYP46A1 DAB2 DBH DEPTOR DIP2C DNAJC6 DNMBP DOK2 DPYS EGR2 ELOVL4 EPHB6 EPHX2 ESR2 EVPLL F13A1 FAM241B FAT1 FGR FILIP1L FRMD4A FRZB GAS2 GEM GFRA4 GGT7 GJB2 GJB6 GLB1L3 GLCCI1 GPR153 GPR160 GRK1 GSC H2BC10 H2BC18 H2BC7 HBEGF HEY1 HKDC1 HPGD HRK ID1 ID2 IDNK IFTAP IGSF11 IKZF2 IKZF3 IL7R IRF8 IRX3 IRX5 KCNH2 KDELR3 KIAA1671 KIT KRT2 LCT LEPR LHFPL2 LMNA LRP4 LRRC36 LYST MAGEE2 MEST MGAT4A MICAL2 MUC5B MYCL NAT14 NCAM2 NDFIP2 NEGR1 NMU NNAT NPY NR4A1 NRSN2 NXN OR10K1 PAX6 PFKFB2 PHLDB1 PITPNM2 PLB1 PLEKHF2 PLEKHG1 PLPP3 PNMA2 PON1 POR PRKCZ PRR5 PRSS16 PRSS3 PRXL2C PTCRA PTGDR2 PTPRN2 PXYLP1 RAG1 RAG2 RASA3 RASSF2 RASSF6 RGCC RIPK4 RNF130 RORC S100A6 SCEL SCRN1 SERINC2 SERP2 SERTAD4 SGK1 SH3GL3 SH3TC1 SIGLEC15 SIT1 SLAMF1 SLC16A2 SLC29A4 SLC44A3 SLC6A15 SLCO1A2 SLCO3A1 SMIM41 SMPD3 SNED1 SNTB1 SOX15 SPOCK2 SPP1 SSTR3 ST7 STK11IP SYTL3 TFAP2C TLCD4 TLR7 TMEM120A TMEM132C TNFRSF10A TNFRSF4 TOX2 TPST1 TRIM36 TRPC1 TRPV6 TTK VOPP1 WDFY1 WHRN WNK2 XCL1 YPEL4 ZNF385D
